Paper: PMC6257964 (part 2 of 2)
Source: Rummagene, which extracts columns of genes from supplementary tables. Genes are given as human symbols even where the study used another organism, and not in the table's order.

Column: 13046_2018_953_MOESM1_ESM.xlsx-Table_S5-Unnamed_1
Genes (2273): AACS ABCB1 ABCB4 ABCB9 ABCC3 ABCD2 ABHD13 ABHD14B ABHD15 ABHD6 ABI1 ABI3 ABI3BP ABLIM1 ABLIM2 ABLIM3 ABTB1 ABTB2 ABTB3 ACACA ACADM ACAP1 ACBD4 ACER1 ACKR1 ACP4 ACRV1 ACSBG2 ACSL5 ACSL6 ACSM1 ACTN4 ACTR3 ACY3 ADAM22 ADAM29 ADAM9 ADAMTS12 ADAMTS13 ADAMTS18 ADAMTSL1 ADARB1 ADARB2 ADCY7 ADD2 ADGRA3 ADGRE1 ADGRF5 ADGRG1 ADGRG5 ADGRL1 ADH1B ADHFE1 ADI1 ADM5 ADNP2 ADPRM ADRA2A ADRA2C AFAP1 AFF3 AFMID AGAP1 AGAP2 AGAP3 AGPAT3 AGRN AGRP AHCY AICDA AIM2 AIMP2 AK3 AKAP11 AKAP13 AKNA AKT1S1 ALDH18A1 ALDH1B1 ALDOC ALG13 ALKBH8 ALPL AMER1 AMFR AMH AMIGO1 AMN1 AMY2B ANAPC16 ANAPC7 ANGPTL1 ANGPTL6 ANK2 ANKEF1 ANKHD1 ANKRD12 ANKRD13A ANKRD13B ANKRD44 ANKRD49 ANKRD50 ANKRD55 ANKS1A ANLN ANO1 ANO5 ANO8 ANTXR2 ANXA11 ANXA2R ANXA4 ANXA6 AOAH AP1S2 AP2A1 AP4B1 AP4S1 APBB1 APBB1IP APLN APOBEC2 APOBEC3B APP ARAP2 ARB2A ARF3 ARF4 ARHGAP15 ARHGAP17 ARHGAP23 ARHGAP25 ARHGAP27 ARHGAP30 ARHGAP35 ARHGAP4 ARHGAP45 ARHGAP8 ARHGAP9 ARHGDIB ARHGEF1 ARHGEF11 ARHGEF12 ARHGEF18 ARHGEF6 ARID4A ARID5A ARK2C ARL11 ARL13A ARMC5 ARMH1 ARPC3 ARRDC5 ASB2 ASB9 ASPHD2 ASPM ASPN ATAD2 ATAD2B ATAT1 ATG12 ATG16L1 ATG2B ATL2 ATM ATN1 ATOSA ATP1B1 ATP2A2 ATP2A3 ATP2C1 ATP5F1B ATP8A1 ATP8B2 ATRN ATXN10 ATXN3 ATXN7 AUNIP AVPR2 B3GALT4 B4GALNT3 B4GALNT4 B4GALT2 BACH2 BANK1 BASP1 BBC3 BBIP1 BCAR1 BCAS4 BCAT2 BCL11B BCL2L11 BDKRB2 BEND3 BEND4 BEND5 BEX3 BICRAL BIN2 BIRC5 BLK BLNK BMAL1 BMP1 BMPER BMPR1A BMPR2 BORCS6 BPIFB1 BRCA1 BRD10 BRIP1 BSCL2 BSG BTAF1 BTBD3 BTG2 BTG3 BTK BTLA BTN1A1 BTNL2 BTNL9 BZW2 C11orf21 C11orf65 C11orf71 C12orf42 C12orf60 C16orf54 C16orf95 C19orf44 C1GALT1 C1orf115 C1orf162 C1orf53 C2CD2 C4orf46 C5orf63 C6orf141 C7 CA5B CA6 CABYR CACHD1 CACNA1I CACNA2D1 CACNA2D2 CAD CADM3 CALCB CALHM1 CALR CALU CAMK4 CAMKK1 CAMKK2 CAMSAP2 CAMSAP3 CANT1 CANX CAP1 CAPN3 CAPRIN1 CARD11 CARD8 CARF CARMIL2 CARNS1 CASKIN2 CASP4 CASS4 CAV1 CBFA2T3 CBL CBLN1 CBS CBX2 CBX8 CC2D1A CCDC12 CCDC124 CCDC138 CCDC14 CCDC141 CCDC150 CCDC175 CCDC34 CCDC57 CCDC69 CCDC88B CCDC88C CCL11 CCL21 CCM2 CCN1 CCNB2 CCND1 CCND3 CCNDBP1 CCNF CCNJL CCR4 CCR6 CCR7 CCSER1 CCSER2 CCT6A CD180 CD19 CD1C CD1D CD22 CD226 CD27 CD276 CD28 CD36 CD37 CD3D CD3E CD40LG CD48 CD5 CD52 CD53 CD5L CD6 CD69 CD72 CD79A CD79B CD84 CD96 CDC14A CDC25C CDC40 CDC42BPA CDC42SE2 CDC45 CDC6 CDCA2 CDCA5 CDCA7 CDH1 CDH24 CDIN1 CDK1 CDK16 CDK18 CDK2AP1 CDK4 CDK5R1 CDK9 CDKL1 CDKN2D CDO1 CDON CDT1 CEACAM21 CEBPG CEL CELF2 CELSR2 CEMIP2 CENPF CENPH CENPI CENPN CENPO CENPU CENPW CEP135 CEP250 CEP55 CEP76 CEP85L CEP89 CEPT1 CERKL CETP CFP CGB7 CH25H CHAF1A CHAF1B CHD3 CHD7 CHI3L2 CHMP7 CHRNA2 CHST8 CHTF18 CHURC1 CIB2 CILK1 CIP2A CIT CKAP2 CKAP4 CKAP5 CLASP1 CLCN2 CLDN1 CLEC17A CLEC2D CLK1 CLNK CLPTM1 CLSTN1 CLSTN2 CMBL CMTM7 CNKSR1 CNKSR2 CNOT12 CNOT6L CNPPD1 CNPY3 CNR2 CNTNAP2 CNTRL COCH COL11A2 COL15A1 COL18A1 COL1A1 COL27A1 COL4A1 COL4A2 COL4A5 COL5A1 COL6A1 COL7A1 COL8A1 COMMD10 CORO1A COTL1 CPAP CPED1 CPNE5 CPS1 CPT1C CR1 CR2 CRACR2A CRBN CREBRF CRIM1 CRIP3 CRLF3 CRLS1 CRTC3 CRYBB3 CS CSE1L CSK CSNK1E CSRP1 CTBP2 CTC1 CTDSP1 CTDSPL CTNND1 CTNS CTTN CTTNBP2NL CUBN CUEDC1 CUL7 CUTC CWF19L2 CX3CR1 CXADR CXCL3 CXCR4 CXCR5 CYB561A3 CYB561D1 CYB561D2 CYB5R4 CYBA CYBC1 CYFIP1 CYFIP2 CYLD CYP2U1 CYP4A22 CYRIA CYSLTR1 CYTH1 CYTH2 CYTH4 CYTIP DAG1 DAPP1 DAXX DAZAP2 DBNL DCAKD DCBLD2 DCLRE1C DCP2 DCTD DDR1 DDX11 DDX17 DECR2 DEF6 DEF8 DENND1C DENND2B DENND2D DENND5B DGAT2 DGCR6 DGKA DGKD DGKG DHRS12 DHX33 DHX34 DIAPH3 DISP2 DKK3 DLG3 DLL1 DMPK DMTF1 DMWD DMXL1 DNAAF5 DNAH1 DNAH8 DNAJC4 DNASE1L3 DNMT3A DNMT3B DOCK1 DOCK10 DOCK11 DOCK2 DOCK3 DOCK4 DOCK7 DOCK8 DOK1 DOK3 DOK6 DPEP2 DPY19L4 DRAM2 DSCC1 DSG2 DSP DTL DTNBP1 DTX1 DTX2 DTYMK DUSP14 DUSP22 DVL3 DYNLL1 DYNLT2B DYRK1B DYRK2 E2F1 E2F3 E2F6 E2F7 EAF2 EARS2 EBF1 ECI2 ECM2 ECT2 EDEM1 EDNRB EEF2K EEIG1 EFCAB8 EFNB1 EFNB2 EGFL6 EGFR EHBP1 EHD3 EHHADH EHMT2 EIF4EBP1 EIF4G1 ELL3 ELMO1 ELOVL5 EMB EME1 EML4 ENAH ENAM ENDOD1 ENDOV ENTHD1 ENTPD1 ENTREP3 EPB41 EPB42 EPC1 EPHB4 EPS15 ERBIN ERCC5 ERF ERI2 ERLIN1 ERP27 ERP29 ERRFI1 ESCO2 ESM1 ESPL1 ESR1 ESYT1 ETS1 ETV1 EVA1A EVI2A EVL EXO1 EYA2 EYS EZH2 F11R FAM107A FAM107B FAM114A2 FAM117B FAM13B FAM153A FAM171A1 FAM177B FAM222A FAM234A FAM53A FAM78A FANCC FANCI FANCL FAT1 FAT2 FBF1 FBLN7 FBXL19 FBXO33 FBXO40 FBXW10 FCAMR FCER2 FCGR2B FCHSD1 FCHSD2 FCMR FCN1 FCRL1 FCRL2 FCRL3 FCRL4 FCRL5 FCRL6 FCRLA FDXR FERMT1 FERMT3 FES FGD2 FGD3 FGF7 FGF9 FGFR3 FGR FHIP1A FIG4 FJX1 FKBP9 FLI1 FLT1 FLT3 FLT3LG FMNL1 FMNL2 FN1 FNBP1 FNBP1L FNDC3B FNDC9 FOLR2 FOSL2 FOXC1 FOXK1 FOXK2 FOXM1 FOXN3 FOXP1 FOXP4 FOXRED2 FRAS1 FRAT1 FREM3 FRK FRYL FSTL3 FUT1 FUT7 FUT8 FXYD5 FXYD7 FYN FYRD1 FZD6 FZD8 GAB3 GADD45A GALNT11 GALNT18 GANAB GAPDH GAPT GARRE1 GAS2 GAS2L1 GBGT1 GCAT GDAP1L1 GDF7 GDPD3 GFRA1 GFRA2 GHDC GIMAP1 GIMAP2 GIMAP4 GIMAP5 GIMAP6 GIMAP7 GIMAP8 GINS1 GINS3 GINS4 GIPC1 GIT2 GJA4 GJB3 GJB4 GJB5 GLB1L3 GLCE GLDC GLI1 GLI3 GLIPR1 GLIS2 GLRA3 GLYATL1 GLYATL1B GLYCTK GMFG GMIP GMNN GMPS GNA11 GNA13 GNAI1 GNAZ GNB5 GNG2 GNG7 GNPDA1 GOLGA6L9 GOLGB1 GOLIM4 GOLM1 GOT1 GOT2 GPA33 GPC1 GPC4 GPCPD1 GPI GPR107 GPR137 GPR146 GPR161 GPR174 GPR18 GPR183 GPR22 GPR39 GPR65 GPR68 GPRASP1 GPRIN1 GPRIN3 GPSM2 GPSM3 GPX8 GRAP GRAP2 GRAPL GRB10 GRB2 GRB7 GREM1 GRIA4 GRIK3 GRIN2B GRK2 GRK3 GRK5 GRK6 GRTP1 GSS GSTA4 GTF2IRD1 GTF3C1 GTF3C3 GTF3C4 GTSF1 GYPC GYPE GZMM H4C16 H4C6 HACD3 HADH HAL HASPIN HCLS1 HCN3 HCST HDAC2 HDGF HDGFL3 HDLBP HEATR5B HECA HELQ HENMT1 HERC1 HERC3 HERC4 HHEX HIP1R HIVEP2 HJURP HLA-DMB HLA-DOB HLA-E HMG20B HOMER3 HOOK2 HPCAL4 HPS3 HR HROB HS3ST3B1 HS6ST1 HSBP1 HSD17B11 HSF2BP HSF5 HSPA1B HSPD1 HSPG2 HSPH1 HTR3A HVCN1 ICAM3 ICAM5 ICMT ID3 IDH1 IDNK IER3IP1 IER5L IFFO1 IFI30 IFNLR1 IGF1R IGFBP2 IGFLR1 IGIP IGSF3 IKZF1 IKZF3 IL10RA IL12A IL12RB1 IL16 IL17RA IL21 IL22 IL23R IL24 IL26 IMPACT IMPDH1 IMPG1 IMPG2 INPP4B INPP5B INPP5D INPP5F INPP5J INSYN2A INSYN2B INTS4 IQCE IQGAP3 IRAG2 IRAK4 IRF4 IRF6 IRF8 IRGQ IRX5 ISCA2 ISX ITGA1 ITGA4 ITGAE ITGAL ITGAV ITGB2 ITGB4 ITGB7 ITIH3 ITK ITPKC ITPR1 ITPR2 ITPRIPL1 ITSN1 ITSN2 IZUMO1 JAG1 JAG2 JAK1 JAML JAZF1 JMJD1C JUN JUP KAT2B KAZN KBTBD3 KBTBD8 KCNA3 KCNAB2 KCNG1 KCNH8 KCNIP3 KCNK12 KCNK6 KCNN4 KCNQ3 KCNQ5 KCNS1 KCP KCTD1 KCTD3 KCTD7 KDELR1 KDELR2 KDM4C KDM5B KDM7A KEAP1 KHDRBS2 KHDRBS3 KHSRP KIAA0040 KIAA1217 KIAA1549 KIAA1549L KIAA1671 KIAA1958 KIF13A KIF14 KIF18A KIF18B KIF21B KIF23 KIF4A KIT KITLG KLF12 KLF2 KLHDC1 KLHL14 KLHL23 KLHL28 KLHL29 KLHL3 KLHL33 KLHL36 KLHL6 KLRB1 KLRF1 KLRG1 KLRG2 KMO KMT2E KMT5C KNOP1 KPNA5 KREMEN1 KREMEN2 KRT17 KSR2 L3MBTL3 L3MBTL4 LACC1 LAMA5 LAMB1 LAMC1 LAMC2 LAPTM5 LARP1B LARP6 LAT2 LAX1 LBH LCK LCN10 LCN12 LCNL1 LCP1 LDLR LDLRAD3 LEPROTL1 LFNG LGALS4 LGR4 LILRA4 LIMD1 LIMD2 LINGO3 LINS1 LIX1 LMAN1 LMNA LMNB2 LMO2 LNPEP LPAR5 LPCAT1 LPIN3 LPXN LRCH3 LRFN3 LRFN4 LRIG3 LRP2BP LRP4 LRP6 LRRC1 LRRC18 LRRC36 LRRC49 LRRC75A LRRC8C LRRK2 LRRN2 LSP1 LTA LTB LTBP2 LTBP4 LTBR LTF LTK LY86 LY9 LYL1 LZTS1 M1AP MAB21L2 MACROD2 MAD2L1 MAGI1 MAL MAL2 MAMDC4 MAN1C1 MAN2A1 MANEAL MAP1LC3C MAP3K1 MAP3K3 MAP3K5 MAP3K8 MAP4K1 MAP4K2 MAP4K4 MAPK14 MAPK8IP2 MAPRE2 MARF1 MARK1 MARVELD1 MARVELD3 MAST2 MAST3 MAT2A MATCAP1 MAZ MBD4 MBNL1 MBNL3 MBOAT4 MBP MCAM MCAT MCM3 MCM4 MCM7 MCM8 MCOLN2 MCUB MDK MDM4 MECOM MEDAG MEF2A MEF2C MEGF8 MELK MEOX2 METTL1 MEX3A MEX3D MFNG MGAT4A MGAT5 MGST2 MICAL2 MICALL2 MIER2 MIMS2 MINDY3 MIOS MIPOL1 MISFA MIX23 MKI67 MKRN1 MLANA MLF2 MLLT1 MLYCD MMP14 MMP17 MMRN1 MN1 MOAP1 MORC3 MORC4 MORF4L2 MORN4 MPEG1 MPHOSPH8 MPP3 MPST MPZL1 MRFAP1 MRPL12 MRPL4 MRPL42 MRPS35 MS4A1 MSANTD3 MSH6 MSL3 MSMB MSRA MT-ND1 MT-ND5 MTBP MTCH2 MTCL1 MTCL2 MTM1 MTMR11 MTMR14 MTO1 MTPN MTSS2 MUC5B MUC8 MUSK MYBL1 MYCBP2 MYO10 MYO19 MYO1G MYO3A MYO5A MYO6 MYO9A MYOT MYRIP N4BP2L1 N4BP2L2 NACC1 NANP NAP1L2 NAV1 NCAPG NCCRP1 NCF1 NCKAP1 NCKAP1L NCKAP5 NCLN NCOR2 NCR3 NCR3LG1 NCS1 NDFIP2 NDRG4 NDST1 NECTIN1 NEDD1 NEIL1 NEK2 NET1 NEURL1B NF1 NFATC1 NFATC3 NFE2L1 NFIC NFIL3 NFXL1 NGLY1 NHS NHSL1 NHSL3 NIBAN3 NID1 NIN NIT2 NKPD1 NLGN3 NLN NLRC3 NLRP1 NLRP11 NLRP4 NLRP6 NME1 NME1-NME2 NOG NOMO1 NPAT NPIPB11 NPIPB8 NPRL2 NPTX1 NR2F6 NR3C1 NR6A1 NRARP NREP NRL NRROS NSD2 NSMCE3 NSUN6 NT5E NT5M NTM NTN3 NTRK3 NUAK1 NUCKS1 NUDT15 NUDT19 NUDT22 NUGGC NUP62 NUP62CL NXN NXPE3 OAF OBSL1 OCRL ODR4 OFD1 OGG1 OLA1 OLFM1 OPRL1 OR10AD1 OR2A1 OR2A42 OR51E1 ORAI2 ORC6 ORM2 OSBPL10 OSBPL1A OSBPL8 OSGEP OSTN OTOGL OTUD1 OXNAD1 P2RX5 P2RY10 P2RY14 P2RY8 PACRGL PACSIN3 PADI4 PAG1 PAICS PAIP1 PAK4 PALB2 PALLD PALM2AKAP2 PAN3 PAQR4 PAQR6 PARD3 PARD3B PARD6G PARM1 PARP11 PARP15 PARP8 PARPBP PARVG PATE3 PATE4 PATL2 PAWR PAX5 PAX9 PAXBP1 PBK PBX1 PCBP3 PCDH15 PCDH17 PCDH9 PCDHAC1 PCDHB9 PCED1B PCF11 PCGF2 PCGF5 PCOLCE2 PCSK6 PCSK7 PDCD5 PDE1B PDE9A PDGFA PDK3 PDLIM2 PDXK PERP PEX16 PEX2 PGGHG PGGT1B PGPEP1 PGRMC1 PGRMC2 PHACTR1 PHC2 PHC3 PHEX PHF1 PHF3 PHKA1 PHLDA3 PHLDB1 PHYKPL PICK1 PIGQ PIK3AP1 PIK3C2B PIK3CB PIK3CD PIK3CG PIK3IP1 PIK3R1 PIK3R3 PIK3R5 PIK3R6 PIM3 PIMREG PIP4K2A PIP4P1 PIP4P2 PITPNB PJA2 PKD2L2 PKHD1L1 PKIG PKMYT1 PKN1 PKP1 PKP4 PLA2G2D PLA2G3 PLAGL2 PLAU PLCB2 PLCB3 PLCD1 PLCG2 PLCL2 PLCXD2 PLD1 PLD4 PLEKHA2 PLEKHF1 PLEKHF2 PLEKHG5 PLEKHH3 PLEKHO1 PLIN2 PLIN4 PLK4 PLN PLOD1 PLP2 PLVAP PLXNA1 PLXNB2 PMEL PNMA3 PNOC PNPLA7 PNPLA8 PODXL POFUT1 POFUT3 POGLUT2 POGLUT3 POLD2 POLD4 POLE POLM POLQ POLR1A POLR2H POLR3B POMC POMK POMT1 POMZP3 POTEG POU2AF1 POU2F2 POU5F2 PPFIA4 PPIF PPM1M PPME1 PPP1R16B PPP1R26 PPP2R5A PPP2R5C PPP3CA PPP3CC PPT2 PRC1 PRDM8 PRDX6 PRELID2 PREX1 PRICKLE3 PRKACB PRKAR1B PRKCA PRKCB PRKCE PRKCI PRKCQ PRKCSH PRKD2 PRKD3 PRKDC PRNP PRODH PROSER3 PROX2 PRPF18 PRR12 PRR33 PRR5L PRRC2A PRRG2 PSAT1 PSD4 PSMB5 PSMC3 PSMC3IP PSMD14 PSMD2 PSPH PSRC1 PTCHD1 PTGDS PTGFRN PTK2B PTK7 PTMS PTP4A2 PTPN1 PTPN12 PTPN22 PTPN6 PTPN7 PTPRC PTPRCAP PTPRF PTPRG PTPRK PTPRN2 PTPRO PTPRS PUS7 PVR PXK PXMP2 PYGM PYHIN1 PYROXD1 PZP QDPR QSER1 RAB13 RAB24 RAB27A RAB30 RAB33A RAB37 RAB39B RAB3C RAB40C RAB8B RABEP1 RABEP2 RAC1 RAC2 RACGAP1 RAD51AP1 RAD54B RAD54L RADX RAI14 RALBP1 RALGPS2 RAMP3 RAP1A RAP2C RAPGEF1 RAPGEF5 RAPGEF6 RASA2 RASA3 RASAL3 RASGRF1 RASGRP1 RASGRP2 RASGRP3 RASSF1 RASSF3 RASSF8 RBBP8 RBBP9 RBFOX2 RBL2 RBM38 RBM44 RBMS2 RCAN3 RCC2 RCN1 RCN2 RCSD1 RDM1 RECQL4 RELCH RELL2 REPIN1 RESF1 RFC5 RGPD8 RGS12 RGS13 RGS14 RGS19 RGS4 RHBDD2 RHBDD3 RHBDF2 RHBDL1 RHEB RHEX RHOH RICTOR RIDA RILPL1 RIMBP3 RIMS1 RIN1 RIN2 RINL RIPK3 RIPK4 RIPOR1 RIPOR2 RMC1 RNASE6 RNASEH2A RNASEH2B RNASET2 RNF125 RNF166 RNF207 RNF43 RNPC3 ROBO1 ROCK1 RPL13 RPL7L1 RPS29 RPS6KA1 RPS6KA3 RRM2 RRP1 RSBN1 RSPO1 RTL6 RTN4RL1 RUBCN RUBCNL RXRA S100P S100Z S1PR1 S1PR4 S1PR5 SAC3D1 SACK1B SACK1D SACK1G SACK1H SAMD1 SAMD12 SAMD4B SARAF SARS2 SASH3 SCAF1 SCAF11 SCAPER SCARA5 SCD5 SCHIP1 SCIMP SCLY SCML2 SCML4 SCN3A SCRIB SCRN1 SCUBE1 SDC2 SDK1 SDS SEC24D SECISBP2 SECISBP2L SEL1L3 SELL SEMA3F SEMA3G SEMA4C SEMA4D SEMA7A SENP7 SEPHS1 SERGEF SERINC5 SERPINA5 SERPINA9 SERPINB6 SERPINB7 SERPINH1 SETBP1 SETDB2 SETX SFI1 SFMBT1 SGIP1 SGPP1 SGPP2 SGTB SH2B2 SH2D1A SH2D3C SH2D4A SH3BP4 SH3KBP1 SH3RF2 SHANK3 SHISA8 SHISAL2A SHLD1 SHOC2 SHROOM2 SHROOM3 SHTN1 SIDT1 SIDT2 SIGIRR SIGLEC5 SIGLEC6 SIK1 SIK3 SIL1 SIPA1 SIT1 SIX5 SKAP1 SKP2 SLA SLAIN1 SLAMF1 SLAMF6 SLC10A1 SLC12A3 SLC12A6 SLC13A5 SLC15A2 SLC15A4 SLC16A7 SLC17A9 SLC19A1 SLC25A10 SLC25A21 SLC25A42 SLC25A45 SLC25A53 SLC26A7 SLC2A3 SLC2A5 SLC35D1 SLC35G2 SLC36A3 SLC38A1 SLC38A11 SLC39A14 SLC39A6 SLC39A7 SLC44A1 SLC46A3 SLC4A8 SLC5A10 SLC5A5 SLC5A6 SLC6A16 SLC7A6 SLC7A6OS SLC8B1 SLC9B1 SMAD1 SMAD9 SMAP2 SMARCA4 SMARCAD1 SMC4 SMCHD1 SMIM14 SMOX SMUG1 SNAI3 SNAPC4 SNRK SNRPE SNRPN SNURF SNX11 SNX2 SNX20 SNX22 SNX25 SNX29 SORCS1 SORD SORL1 SOWAHD SOX13 SOX15 SOX2 SOX30 SOX4 SP110 SP140 SP140L SPAG5 SPATA12 SPATA31H1 SPATA33 SPATS2 SPC24 SPC25 SPG11 SPIN1 SPINT1 SPINT2 SPIRE1 SPNS3 SPR SPRY4 SRD5A1 SRGAP1 SRGAP3 SRPK1 SRRM5 SSBP3 SSH2 SSTR2 SSX2IP ST3GAL1 ST3GAL5 ST6GAL1 ST6GALNAC2 ST6GALNAC4 ST6GALNAC6 ST8SIA4 STAB2 STAG1 STAMBPL1 STAP1 STAP2 STAT5A STAT5B STC1 STC2 STEAP1B STEAP3 STIL STIM1 STK10 STK17B STK26 STK3 STK4 STMN1 STRA6 STRADA STRAP STRBP STRN4 STX6 STX7 STYX SUCLG2 SULF1 SULT1B1 SUN2 SUPT4H1 SUSD2 SUSD3 SWSAP1 SYCP2 SYNE1 SYNE3 SYNGR1 SYNM SYNRG SYT15 TACR1 TAGAP TAGLN2 TANC1 TAOK3 TAPT1 TARS3 TAS2R41 TAS2R60 TBC1D1 TBC1D10C TBC1D16 TBC1D22A TBC1D24 TBC1D9 TBCC TCAF2 TCEAL9 TCEANC TCF4 TCF7 TCF7L2 TCIRG1 TCL1A TCL1B TDRD9 TEAD1 TEAD2 TEAD4 TEC TEDC2 TENM1 TENM3 TENT5A TEP1 TESK1 TESPA1 TFAP2A TFAP4 TFEB TFF3 TFG TFR2 TGFB2 TGFBR2 THAP10 THBS1 THBS2 THEMIS THEMIS2 THOP1 TICRR TIMELESS TIMM8A TIMMDC1 TINF2 TIPE2 TJP2 TK1 TLCD3A TLE1 TLN2 TLR10 TLR6 TM7SF3 TMC6 TMC8 TMED2 TMED5 TMED8 TMEM131L TMEM132A TMEM132C TMEM132E TMEM14A TMEM154 TMEM156 TMEM161A TMEM184B TMEM201 TMEM220 TMEM229B TMEM237 TMEM243 TMEM273 TMEM33 TMEM51 TMEM63A TMEM63B TMEM65 TMEM68 TMEM71 TMEM97 TMPRSS9 TMSB4X TMTC3 TNF TNFAIP1 TNFAIP8 TNFRSF10B TNFRSF10D TNFRSF13B TNFRSF13C TNFSF11 TNFSF8 TNK2 TNPO2 TNRC6B TOM1L1 TOMM34 TOMM40 TONSL TOP2A TOR4A TOX TP53 TP73 TPD52L2 TPK1 TPX2 TRABD2A TRAF3IP3 TRAF4 TRAF5 TRAF7 TRANK1 TRAP1 TRAT1 TREH TREML2 TRIM28 TRIM47 TRIP13 TRIP6 TRIQK TRMO TRMT1L TRMT2B TROAP TRPC5 TRPC6 TRPV2 TSBP1 TSC22D3 TSFM TSKU TSPAN15 TSPAN17 TSPAN32 TSPAN33 TSPAN9 TSPYL2 TSPYL6 TSTD1 TTC13 TTC14 TTC23 TTC24 TTC39B TTC7A TTC9 TTK TTLL4 TTN TTYH3 TUBA1C TUBA4A TUBB TUBG1 TUFT1 TUT4 TUT7 TVP23B TWF1 TWF2 TWIST2 TXK TXNIP TYMS UBALD1 UBASH3A UBE2C UBE2E3 UBE2T UBE2Z UBFD1 UBQLN4 UBR1 UCK2 UGCG UGDH UGGT2 UHRF2 ULBP2 UMAD1 UMPS UNC13D UNC5B UNC93B1 UPK3B USF3 USH2A USP15 USP20 USP22 USP24 USP3 USP31 USP40 USP6NL UST UTRN VANGL1 VANGL2 VASP VAV1 VCAN VCL VCPIP1 VDR VEGFA VILL VNN2 VOPP1 VPREB3 VPS13B VPS13C VPS13D WAS WASF1 WASHC2C WASHC4 WDFY4 WDR17 WDR62 WDR7 WDR90 WHRN WIPF1 WIZ WNK2 WNT16 WNT8B WRN WSB1 WWC2 WWOX XG XIRP1 XPNPEP3 XPO5 XPOT XRCC2 XXYLT1 XYLB YAP1 YBX3 YES1 YPEL2 YPEL3 YWHAE YWHAH YWHAQ ZAP70 ZBED2 ZBED6 ZBED8 ZBTB14 ZBTB16 ZBTB37 ZBTB44 ZBTB8A ZC3H12C ZC3H12D ZC3H7B ZC4H2 ZCCHC14 ZCCHC18 ZCCHC7 ZDHHC14 ZDHHC15 ZDHHC2 ZDHHC21 ZFAT ZFHX3 ZFHX4 ZFP64 ZFP82 ZFYVE9 ZGRF1 ZIC2 ZMAT1 ZMYM6 ZNF101 ZNF107 ZNF112 ZNF135 ZNF136 ZNF14 ZNF154 ZNF205 ZNF208 ZNF219 ZNF221 ZNF257 ZNF260 ZNF274 ZNF280B ZNF282 ZNF286A ZNF3 ZNF300 ZNF318 ZNF324B ZNF347 ZNF358 ZNF385C ZNF385D ZNF395 ZNF415 ZNF418 ZNF425 ZNF436 ZNF439 ZNF441 ZNF462 ZNF471 ZNF488 ZNF503 ZNF506 ZNF518B ZNF519 ZNF540 ZNF543 ZNF549 ZNF578 ZNF579 ZNF584 ZNF585B ZNF598 ZNF610 ZNF618 ZNF628 ZNF629 ZNF664 ZNF665 ZNF667 ZNF671 ZNF677 ZNF697 ZNF699 ZNF700 ZNF701 ZNF713 ZNF724 ZNF737 ZNF74 ZNF75D ZNF763 ZNF774 ZNF791 ZNF792 ZNF799 ZNF8 ZNF80 ZNF800 ZNF813 ZNF83 ZNF831 ZNF835 ZNF836 ZNF844 ZNF860 ZNF880 ZNRF3 ZRSR2 ZXDA ZZEF1
